Paper: PMC9768801
Gene lists read by software from the paper's tables and supplementary files (Rummagene). Names were converted to human gene symbols, whatever the organism studied; row order is not kept.

Column: Table1.DOCX-0-Gene
Caption: Click here for additional data file
Genes (35): CRLF2, ATG2B, ATM, BCL2, CALR, CCR4, CD79B, CDKN1B, BRAF, CASP8, CARD11, CCND1, BRINP3, BCL6, BIRC3, ABL1, ARID1A, CDC25C, ASXL1, CBL, BCOR, BTK, CEBPA, CD28, ASXL2, CSF3R, CCND2, ANKRD26, CNOT3, MSC, B2M, CCND3, CD58, CREBBP, CDKN2A

Column: Table1.DOCX-0-Gene_1
Caption: Click here for additional data file
Genes (35): TENT5C, DDX41, IL7R, GATA1, JAK2, DNM2, JAK3, EP300, IDH1, ID3, ETNK1, GATA3, DNMT3B, CUX1, CXCR4, NFE2, FGFR3, KIT, IKZF1, ETV6, DIS3, GATA2, KDM6A, CSNK1A1, EZH2, JAK1, FAT1, EED, DNMT3A, DDX3X, IRF4, IDH2, FBXW7, GNA13, FLT3

Column: Table1.DOCX-0-Gene_2
Caption: Click here for additional data file
Genes (36): KLF2, PLCG1, MAX, RBBP6, NPM1, TYK2, PAX5, MPL, MAP2K1, PLCG2, PTEN, PTPN11, PRPS2, NF1, NRAS, RELN, MEF2B, MED12, MYC, RAD21, MAPK1, RPL10, NOTCH2, RHOA, KMT2A, PRKCB, PDGFRB, KMT2D, PIGA, PRDM1, PHF6, NT5C2, MYD88, KRAS, NOTCH1, PPM1D

Column: Table1.DOCX-0-Gene_3
Caption: Click here for additional data file
Genes (35): ZRSR2, SF3B1, SMC1A, TPMT, SETBP1, RUNX1, SRP72, TET2, TAL1, STAT3, TRAF3, TCF3, U2AF1, SUZ12, XPO1, ZBTB7A, PRPF8, ZMYM3, DHX15, TNFRSF14, SH2B3, SPEN, STAG2, WT1, TNFAIP3, SF1, TP53, FOXO1, SETD2, SRSF2, TERT, NSD2, STAT5B, USP7, SMC3

Column: pore-28-1610653.nxml--Antibody_1
Caption: CLL/SLL and MEITL areas, which were classified as variants of uncertain clinical significance (UVS) (**Table 2**)  The results of the NGS in CLL and MEITL areasSTAT5BDNMT3ABCORSETD2NOTCH1SF3B1PTPN11TET2ZRSR2GATA3PLCG2FAT1
Genes (8): CD8A, TNFRSF8, CD5, NCAM1, SPN, CD2, CD4, CD7

Column: pore-28-1610653.nxml--Mutated_gene
Genes (12): STAT5B, DNMT3A, PLCG2, PTPN11, SF3B1, SETD2, FAT1, TET2, ZRSR2, BCOR, NOTCH1, GATA3
